Paper: PMC13728430 (part 1 of 2)
Gene lists read by software from the paper's tables and supplementary files (Rummagene). Names were converted to human gene symbols, whatever the organism studied; row order is not kept.

Column: NIHMS2212244-supplement-5.xlsx-Supplemental_Table_1-Table_S1_Annotated_gene_lists_from_the_2D_vs_3D_genome-scale_screen
Genes (117): ACTR5, APEX1, ATIC, BAZ1B, BLM, C3orf38, CAD, CARS2, CCNC, CDCA3, CDS2, CENPM, CENPO, CENPQ, COA6, CTC1, CTU1, DARS2, DCAF13, DDX39B, DHX35, DND1, DRD5, DSCC1, ELOF1, ELP4, ETAA1, FANCA, FANCG, FANCM, FDX2, FOXO1, FPGS, FURIN, GABPB1, GATB, GLRX3, GPX4, GTPBP10, HSPA8, HTRA2, IBA57, IDI1, IGF1R, INTS10, IRS1, ITPK1, LAGE3, MATR3, MCM10, MECR, MRPL11, MRPS30, MTF1, MTREX, MTRF1L, MTX1, MYOD1, NAA30, NARS2, NDE1, NGDN, NUP188, NUP50, NXT1, ORC2, OXSM, PAPOLA, PAX3, PFAS, PISD, PITRM1, PMVK, POLG, POLR1D, PPP1R35, PRPF39, PRPS1, PTP4A2, RAD1, RBSN, RMP24, RNASEH1, RNASEH2B, RNASEK, RNF25, RPIA, RPP25L, RRP36, SAR1A, SCD, SCO2, SDHB, SMARCA5, SMARCAL1, SNAP23, STAG1, SUDS3, TEKT4, THAP12, TIMM17A, TIMM50, TMED10, TRIT1, TRMT61A, TYMS, UMPS, VMA21, VRK1, WAPL, WARS2, WDR36, WDR73, WRAP53, YAE1, ZC3H11A, ZFAT

Column: NIHMS2212244-supplement-5.xlsx-Supplemental_Table_1-Unnamed_1
Genes (59): ARF1, ATP5PB, CABIN1, CDK6, CEP55, CFAP410, COX19, DCPS, DDX28, EAF1, FAAP100, FLII, GALE, GPI, GTPBP8, HAPSTR1, HDAC5, HEXIM1, HIKESHI, IDH3A, KLF16, MBD3, MCAT, MEAF6, MRM2, MRPL22, MRPL37, MRPL47, MRRF, MTFMT, NDUFB1, NDUFB9, NGRN, NUFIP2, OGA, PPCS, RBM33, RMI2, RPRD1B, SCAF4, SCO1, SLC16A1, SLC22A31, SLC2A1, SLC30A8, SLC35A1, SLC4A7, TAF5L, TNPO1, TRUB2, TSC2, TSLIG3B, TXN2, UBE3D, VPS52, XRN1, ZEB2, ZNF622, ZZZ3

Column: NIHMS2212244-supplement-5.xlsx-Supplemental_Table_1-Unnamed_2
Genes (29): ACLY, ANKRD52, ATXN10, ATXN7L3, BCCIP, CWF19L1, DCTD, DDI2, DNA2, EMC2, FAAP24, FASN, FCHO2, G6PD, HPCA, LIAS, MTHFD1, NONO, NSMCE4A, PGM3, PRLH, RAB1B, RNASEH2A, SMG7, STAMBP, UBE2C, USE1, VDAC3, VPS36

Column: NIHMS2212244-supplement-5.xlsx-Supplemental_Table_1-Unnamed_3
Genes (105): AARSD1, ACTC1, AGPAT5, AKT1, AOAH, B4GALT1, C1QL3, CAND2, CARM1, CDK10, CDK6, CFAP410, CHST14, CLDN11, CLEC4C, CNPY3, COQ6, CPLX1, CTC1, CXCL3, DCAF12, ECSIT, EED, EIF2AK4, ETV5, FANK1, FBXL4, FBXO44, FGFR4, FMR1NB, FOXK1, FSD1, FXYD6, FYN, GALE, GLCE, GPI, GTPBP10, GTPBP8, H2BW1, HEXIM1, HMGN1, HMOX2, ISCA1, ITGAE, KLF16, KMT2A, KRT27, KRTAP5-11, MBD3, MCTS1, MEAF6, MRPL11, MRPS33, MSLN, MTFMT, MYL12B, NDE1, NDUFB1, NF2, NGDN, NXT1, OR2M2, PGP, PIGM, PLPPR3, PML, POLG, PRDM12, PRKAR2B, PRR12, RAB42, RHOT2, RMI2, RMP24, SGF29, SLC16A1, SLC2A1, SLC35A1, SLC4A7, SLC7A11, SMARCC1, SOX8, SREK1IP1, SRSF5, STAG1, STK40, TAF5L, TM2D1, TM2D2, TM9SF4, TNNI3K, TP63, TRABD2B, TSC1, TSC2, TXN2, UBE2Q1, WARS2, XPO4, XPO6, XRN1, ZEB2, ZMYND10, ZNF701

Column: NIHMS2212244-supplement-5.xlsx-Supplemental_Table_1-Unnamed_4
Genes (48): ANKRD18A, ARRDC5, ATOSB, ATP5PD, BAG1, CCDC6, CCL27, CD300LF, CDH4, CENPM, CHP1, CWF19L1, DOCK1, EML2, FCGR2A, FYTTD1, GFPT1, GPR146, GSTA3, HIF1A, ILK, INPP5J, ITGB1, KATNBL1, KCNE2, MAP1LC3B, MTF1, MTHFD1, NCR3, P2RY11, PDHA1, PPIB, PTDSS1, RAP1B, RCAN3, RIN2, SLC25A37, SP9, SSR2, SV2A, TAS2R30, TXNRD3, VAMP8, VPS36, WASHC2A, ZBTB18, ZDHHC11B, ZNF625

Column: NIHMS2212244-supplement-6.xlsx-Supplemental_Table_2-Unnamed_2
Genes (1822): AARSD1, ABCC6, ABCD3, ABCG8, ABL1, ACAD8, ACCSL, ACLY, ACSL3, ACTC1, ACTG1, ACTL7A, ACTL7B, ACTL9, ACTR3C, ACTR5, ACVR2A, ACYP1, ADAD1, ADAM18, ADAM19, ADAM2, ADAM20, ADAM30, ADAMTS1, ADAMTS14, ADAMTS15, ADCY9, ADH7, ADO, AEBP2, AFAP1, AFAP1L2, AFM, AGAP1, AGPAT5, AICDA, AIPL1, AKIRIN1, AKT1, ALG1, ALK, ALPI, AMBRA1, AMD1, ANK2, ANKH, ANKRD13A, ANKRD17, ANKRD18A, ANKRD30A, ANKRD52, ANKS1A, ANTXR2, ANTXRL, AOAH, AOPEP, AP1B1, AP5M1, APEX1, APLF, APMAP, APOA4, APOBEC1, APOF, APPL1, AQP8, ARF1, ARGFX, ARHGAP12, ARHGAP15, ARHGAP26, ARHGAP29, ARHGEF10, ARHGEF3, ARHGEF33, ARID1A, ARID4B, ARK2N, ARL14EP, ARL4C, ARL8B, ARMC1, ARRDC5, ART1, ASB7, ASCC3, ASIC5, ASNS, ASS1, ASTN2, ATAD2B, ATE1, ATF3, ATF6, ATF7IP, ATIC, ATOH1, ATOH8, ATOSB, ATP1A3, ATP1B1, ATP1B3, ATP4B, ATP5IF1, ATP5MC2, ATP5MJ, ATP5PB, ATP5PD, ATP6V0A1, ATP6V0C, ATP6V0E1, ATP6V1G3, ATP9B, ATPSCKMT, ATRN, ATXN1, ATXN10, ATXN2L, ATXN7L3, AUTS2, B3GNT6, B4GALNT3, B4GALT1, BABAM1, BAG1, BAIAP2, BANF2, BARHL1, BARHL2, BAZ1B, BCAR3, BCAT1, BCCIP, BCHE, BCL11A, BCL2, BCOR, BFAR, BLM, BMERB1, BMP10, BMP5, BNIP2, BPIFA1, BPIFA3, BPIFB3, BPIFB6, BPIFC, BRAF, BRD1, BRDT, BSND, BTAF1, BTD, C10orf120, C10orf53, C11orf58, C16orf78, C17orf78, C1GALT1, C1QL3, C1orf146, C1orf52, C20orf173, C2orf69, C3orf38, C3orf70, C5orf15, C8A, C8B, CA11, CAAP1, CAB39, CABIN1, CABLES1, CABP2, CABP5, CABS1, CACNG2, CACNG5, CAD, CADM2, CALCRL, CAND1, CAND2, CAPRIN1, CARM1, CARS2, CASP9, CASQ2, CATSPER4, CAV2, CBR1, CCDC172, CCDC6, CCDC83, CCKAR, CCL1, CCL27, CCNB2, CCNC, CCND2, CCNT1, CCT8L2, CCZ1B, CD300LF, CD81, CD82, CD9, CDC42EP3, CDCA2, CDCA3, CDCA7, CDCP2, CDH4, CDIPT, CDK10, CDK14, CDK2AP1, CDK6, CDK8, CDKN2A, CDKN2B, CDON, CDS2, CDYL, CEACAM7, CEBPG, CELA2A, CELA3A, CELF2, CENPM, CENPO, CENPQ, CENPS, CEP112, CEP128, CEP55, CEP85L, CER1, CETN1, CFAP410, CFAP57, CGNL1, CGRRF1, CHAF1B, CHAT, CHCHD3, CHD2, CHD6, CHD7, CHD8, CHORDC1, CHP1, CHRNA6, CHRNB3, CHST11, CHST14, CHST8, CIT, CITED2, CLASP1, CLCA1, CLCN5, CLDN11, CLEC2A, CLEC3A, CLEC4C, CLEC6A, CLHC1, CLINT1, CLPB, CLPX, CLRN1, CLTCL1, CNGB3, CNPY1, CNPY3, CNTLN, CNTNAP5, COA6, COIL, COL18A1, COL20A1, COL4A1, COL4A2, COMMD10, COQ6, COX16, COX19, COX7A2L, COX7B2, CPA5, CPLX1, CR1L, CREBBP, CRNN, CRPPA, CRYGB, CSHL1, CSN2, CSN3, CSRNP2, CSRP1, CST11, CST8, CST9, CST9L, CSTF2T, CTC1, CTCFL, CTDSP2, CTRB1, CTU1, CTXN1, CUTA, CUX1, CWF19L1, CXCL3, CYLC2, CYP11B1, CYP26C1, CYP2A13, CYP2C19, CYP4A22, CYRIA, DAAM1, DAPK1, DARS1, DARS2, DAZAP1, DAZAP2, DAZL, DBR1, DBT, DCAF12, DCAF13, DCAF15, DCAF4L2, DCAF5, DCLK1, DCP2, DCPS, DCTD, DDI1, DDI2, DDX28, DDX39B, DDX4, DDX59, DEAF1, DEFA5, DEFA6, DEFB123, DEFB126, DEFB127, DEFB129, DEK, DEXI, DHFR2, DHPS, DHRSX, DHX32, DHX35, DIP2B, DIS3L, DKC1, DLG5, DLL1, DMP1, DMRT1, DMRTB1, DMRTC2, DNA2, DNAAF5, DNAJB1, DNAJB6, DNAJC10, DND1, DNM3, DOCK1, DPAGT1, DPF1, DPH5, DPRX, DPY19L3, DRD5, DROSHA, DSCC1, DSG4, DSPP, DTD1, DUSP1, DUSP12, DUSP6, DUSP8, DUT, DUXA, DYNLT1, DYRK2, EAF1, ECHS1, ECI2, ECSIT, EED, EEF2K, EFCAB3, EFHD2, EFNA5, EGFR, EGR4, EID1, EIF2AK4, EIF4E2, EIF4H, ELAPOR2, ELAVL2, ELMO1, ELOF1, ELP3, ELP4, ELP5, EMC2, EML2, ENAH, ENC1, ENTHD1, EPHB2, ERBB2, ERCC4, ERGIC1, ERI1, ERRFI1, ESYT2, ETAA1, ETNK1, ETV5, EVX1, EXOSC4, EXOSC7, EXT2, EXTL3, EYA1, EYA2, EZH2, EZR, F11R, FAAP100, FAAP24, FABP2, FAF1, FAM110B, FAM151B, FAM174A, FAM199X, FAM217B, FAM229B, FAM81A, FAM89A, FANCA, FANCD2, FANCE, FANCF, FANCG, FANCI, FANCL, FANCM, FANK1, FAR2, FASN, FASTKD2, FBXL4, FBXO21, FBXO44, FBXO7, FBXW11, FBXW7, FCGR2A, FCHO2, FCRL4, FDFT1, FDX2, FDXR, FFAR1, FGF3, FGF4, FGF6, FGF7, FGF8, FGFR2, FGFR4, FH, FHIP2A, FIGLA, FLG2, FLII, FMR1NB, FNDC7, FNDC9, FOXB1, FOXF1, FOXK1, FOXN2, FOXO1, FOXP1, FOXR1, FPGS, FRG1, FSAF1, FSCB, FSCN1, FSD1, FTO, FUBP1, FURIN, FUT5, FUT9, FXYD6, FYN, FYTTD1, FZD8, FZR1, G6PD, GABPB1, GABRA1, GABRA6, GADD45A, GALE, GALNT17, GALNT2, GALNTL5, GARIN3, GARIN6, GAS1, GATAD2A, GATB, GATC, GCG, GCM2, GDAP1, GDF2, GDI2, GFPT1, GFRA4, GGA2, GHSR, GIGYF2, GIT2, GJA10, GJA8, GK2, GKN2, GLCE, GLI1, GLIPR1, GLO1, GLRA1, GLRX3, GLT6D1, GLUL, GML, GMPR, GNA13, GNAS, GNAZ, GNB5, GNG11, GNG12, GNPAT, GNPDA1, GOLGA7, GOPC, GOT1L1, GPC3, GPHN, GPHRB, GPI, GPN3, GPR107, GPR139, GPR146, GPR148, GPR151, GPR152, GPR26, GPR31, GPR52, GPR78, GPRC6A, GPX4, GPX5, GPX6, GRB10, GRM5, GRM6, GRN, GSC2, GSE1, GSTA3, GSTA5, GSX1, GSX2, GTF2I, GTPBP10, GTPBP8, GUCA2A, GXYLT2, H1-8, H2AC1, H2BC1, H2BW1, H4C7, HACL1, HAO1, HAPSTR1, HCRTR2, HDAC2, HDAC3, HDAC5, HDGFL1, HDGFL2, HDHD5, HECTD2, HELB, HELLS, HERC2, HEXIM1, HIF1A, HIKESHI, HMGN1, HMGXB4, HMOX2, HMX1, HNRNPA0, HNRNPA1, HNRNPA3, HNRNPAB, HNRNPL, HOXB1, HOXD12, HP1BP3, HPCA, HPCAL1, HRG, HRH3, HS1BP3, HS6ST2, HSBP1, HSCB, HSPA4, HSPA8, HSPG2, HSPH1, HTR1A, HTR3D, HTR3E, HTR5A, HTRA2, HTT, HUNK, IAPP, IBA57, IDH3A, IDI1, IER5, IFIT1B, IFNA2, IFNA5, IFNA7, IFNB1, IFNK, IFNL2, IFNW1, IFT81, IGF1R, IGF2, IGF2BP2, IGFBPL1, IL12B, IL13, IL17A, IL17RD, IL1RAP, IL21, IL22, IL25, IL26, IL31, IL36B, IL36RN, IL38, IL4R, IL9, ILK, IMMT, INHBE, INKA2, INPP4B, INPP5A, INPP5J, INSL6, INSM2, INSRR, INTS10, INTS12, INVS, IPO13, IQCF1, IRS1, IRX1, ISCA1, ISX, ITGA1, ITGAE, ITGB1, ITGB8, ITPK1, ITPKB, ITPR1, ITSN2, IZUMO2, JAKMIP2, JARID2, JPH4, JPT2, KANK2, KANK4, KASH5, KAT7, KATNBL1, KBTBD8, KCNA10, KCNB2, KCNE2, KCNG4, KCNK10, KCNMB4, KCNN3, KCNS3, KCNV1, KCTD2, KCTD5, KDM1A, KHDC3L, KHDRBS3, KIAA1217, KIAA1614, KIAA2013, KIF22, KIF2B, KIF5B, KIR2DL1, KIR3DL3, KLF16, KLF5, KLF9, KLHL29, KLK12, KLK9, KMT2A, KMT2B, KNTC1, KRAS, KRCC1, KREMEN1, KRT2, KRT25, KRT26, KRT27, KRT28, KRT33A, KRT35, KRT36, KRT37, KRT38, KRT40, KRT71, KRT73, KRT74, KRT75, KRT76, KRT77, KRT78, KRT82, KRT84, KRT85, KRT86, KRT9, KRTAP1-1, KRTAP10-10, KRTAP10-11, KRTAP10-2, KRTAP10-5, KRTAP10-8, KRTAP10-9, KRTAP11-1, KRTAP13-1, KRTAP13-2, KRTAP13-3, KRTAP15-1, KRTAP17-1, KRTAP23-1, KRTAP26-1, KRTAP4-12, KRTAP4-4, KRTAP5-11, KRTAP5-2, KRTAP5-5, KRTAP9-3, LAGE3, LALBA, LAMB3, LARP1B, LARP4, LBX1, LCN9, LDLR, LDLRAD3, LEO1, LGALS13, LHX3, LHX5, LIAS, LIG1, LIM2, LIMCH1, LIMD1, LIPM, LMNB1, LMO4, LNPK, LOXL2, LRIG1, LRIG3, LRIT1, LRIT2, LRPAP1, LRRC10, LRRC10B, LRRFIP1, LTAP1, LYPLAL1, LYZL6, M6PR, MACROH2A1, MAD1L1, MAF, MAGI1, MAN1A2, MAN1C1, MAN2A1, MAP1LC3B, MAP2K5, MAP3K2, MAP4K4, MAPK14, MAPK6, MAPK8, MAPKAP1, MARCKS, MAS1, MAS1L, MATR3, MBD3, MBD3L1, MBD6, MC2R, MC3R, MC5R, MCAT, MCFD2, MCM10, MCTP1, MCTS1, MDH2, MEAF6, MECR, MED13L, MEDAG, MEGF10, MEIS1, MEIS2, MEP1A, MEP1B, MEPE, MEST, MET, METTL13, MEX3B, MFRP, MFSD2A, MIF, MLH1, MMD2, MMP21, MMP26, MMP27, MN1, MOCS2, MOGAT3, MON2, MORC1, MPHOSPH9, MRGPRD, MRGPRX2, MRGPRX4, MRM2, MRPL11, MRPL22, MRPL23, MRPL37, MRPL47, MRPS18C, MRPS30, MRPS33, MRRF, MRS2, MS4A10, MS4A5, MSGN1, MSH3, MSI2, MSL2, MSLN, MSRB2, MSX2, MTA3, MTF1, MTFMT, MTHFD1, MTNR1B, MTREX, MTRF1L, MTX1, MUC17, MUC7, MUS81, MYBPC3, MYCN, MYF5, MYH14, MYH9, MYL12A, MYL12B, MYLIP, MYO18A, MYO18B, MYO9A, MYO9B, MYOD1, MYOG, MZT2B, N4BP2L2, NAA10, NAA20, NAA30, NAIP, NANOGNB, NANOS2, NANS, NARS2, NAV1, NAV2, NCAM1, NCDN, NCOA1, NCOR2, NCR2, NCR3, NCS1, NDE1, NDUFA12, NDUFA9, NDUFB1, NDUFB9, NDUFS1, NDUFS4, NEBL, NEK2, NEUROD2, NEUROD4, NEUROD6, NEUROG1, NF2, NFE2L2, NFIA, NFIB, NFYA, NGDN, NGRN, NHEJ1, NIPBL, NISCH, NKAIN1, NKX2-1, NKX2-2, NLE1, NLGN1, NLRP4, NLRP5, NLRP8, NLRP9, NOAZFP, NOB1, NOG, NONO, NOS1, NOSIP, NOTO, NOX3, NPHS2, NPSR1, NR2F2, NR3C1, NRN1, NRP2, NSDHL, NSMCE4A, NUFIP2, NUP188, NUP50, NUSAP1, NXT1, OAT, OAZ1, OBSL1, OC90, ODC1, OGA, OLFML2B, OLIG2, OPALIN, OPN5, OR10A2, OR10A4, OR10A5, OR10H1, OR10H2, OR10H3, OR10J1, OR10R2, OR10Z1, OR11A1, OR12D3, OR13C3, OR13D1, OR14A16, OR1A1, OR1A2, OR1D2, OR1E1, OR1G1, OR1L6, OR1N2, OR2AK2, OR2AT4, OR2C3, OR2D2, OR2D3, OR2G2, OR2G3, OR2H1, OR2M2, OR2T1, OR2T10, OR2T12, OR2T27, OR2T4, OR2W1, OR3A1, OR3A2, OR3A3, OR4C11, OR4C3, OR4D1, OR4D10, OR4D11, OR4D9, OR4K17, OR51B6, OR51F2, OR51T1, OR51V1, OR52A1, OR52A5, OR52B2, OR52B6, OR52I2, OR52K2, OR52L1, OR52M1, OR52W1, OR56A1, OR56A4, OR56B1, OR5C1, OR5I1, OR5P3, OR5T1, OR5T2, OR5V1, OR5W2, OR6A2, OR6S1, OR6V1, OR7A17, OR7C2, OR7D4, OR7G2, OR8A1, OR8B8, OR8G5, OR8U1, OR9Q2, ORC2, OS9, OSBPL2, OTOP3, OTOR, OTP, OTX2, OXSM, P2RY11, PABIR2, PACS1, PAFAH1B3, PAGR1, PALD1, PANX3, PAPOLA, PARD3, PARK7, PARM1, PARP1, PARS2, PAX3, PAX4, PAXIP1, PBOV1, PBX1, PCBD1, PCCB, PCM1, PCSK6, PDCD10, PDCL2, PDE4DIP, PDE6H, PDGFC, PDHA1, PDHB, PDX1, PDYN, PDZRN3, PEBP1, PEG3, PEMT, PFAS, PFN2, PGBD5, PGD, PGF, PGK2, PGLYRP2, PGLYRP3, PGM1, PGM3, PGP, PGRMC2, PHB2, PHF23, PHF6, PHLDB2, PID1, PIGC, PIGM, PINX1, PIPOX, PISD, PITPNB, PITRM1, PITX2, PIWIL1, PKN2, PKP1, PLA2G2F, PLA2G4E, PLAAT1, PLAC1, PLCE1, PLCG1, PLEKHJ1, PLPPR3, PLXNA1, PLXNA2, PML, PMP22, PMVK, PNLIP, PNLIPRP1, PNPLA5, PNRC2, PODXL, PODXL2, POFUT2, POLE3, POLG, POLR1B, POLR1D, POLR1F, POLR2J, POLR3H, POM121L12, POMP, PON2, POR, POU4F2, POU4F3, POU5F2, PPCDC, PPCS, PPIB, PPIF, PPM1D, PPM1H, PPP1R14B, PPP1R35, PPP1R3B, PPP4C, PRAMEF2, PRB4, PRCP, PRDM12, PRDM13, PRDM14, PRDM9, PREX1, PRG3, PRKAR1A, PRKAR2B, PRKG1, PRKX, PRLH, PRLHR, PRMT3, PROCA1, PROP1, PROX1, PRPF39, PRPS1, PRR12, PRSS37, PRSS55, PRSS58, PRUNE2, PSD3, PSIP1, PSKH2, PTAR1, PTCD2, PTDSS1, PTEN, PTF1A, PTGFRN, PTH2, PTOV1, PTP4A1, PTP4A2, PTPMT1, PTPN12, PTPRD, PTTG1IP, QKI, QRICH1, R3HDM2, RAB1B, RAB42, RAB5C, RABGGTB, RAD1, RAD23B, RAD51B, RALA, RAP1B, RAP2C, RAPGEF1, RAPH1, RASSF4, RAX, RAX2, RB1, RBFOX1, RBM20, RBM33, RBM38, RBM46, RBMS1, RBP3, RBPJ, RBSN, RCAN3, RCHY1, RCN1, RDH8, REDIC1, REN, RERE, RESP18, RETNLB, RFPL4B, RFX6, RGMA, RGMB, RGPD4, RGS17, RGS3, RHO, RHOT2, RICTOR, RIMKLB, RIN2, RMI2, RMP24, RNASE10, RNASE11, RNASE12, RNASE13, RNASE8, RNASE9, RNASEH1, RNASEH2A, RNASEH2B, RNASEH2C, RNASEK, RNF11, RNF113B, RNF114, RNF145, RNF149, RNF181, RNF216, RNF25, RP1L1, RPE65, RPIA, RPL12, RPP25L, RPRD1B, RPS6KC1, RPTN, RRAGA, RRAGC, RRM2B, RRP1B, RRP36, RTP1, RTP2, RUNX1, RXFP2, RXFP3, RXRG, SACK1D, SACS, SAFB, SAMD4A, SAMD7, SAR1A, SARS1, SATB2, SBF2, SCAF1, SCAF4, SCARB1, SCD, SCFD2, SCN10A, SCO1, SCO2, SDC2, SDC3, SDHB, SDK2, SDR9C7, SEC14L3, SEL1L3, SELENON, SELENOW, SEMA6A, SEMG2, SENP2, SERP1, SERPINA12, SERPINA9, SERPINB12, SERTAD2, SETBP1, SETD3, SETD7, SETMAR, SETX, SFT2D2, SFXN1, SGF29, SH3BGR, SH3BP5L, SHB, SHC1, SHISA2, SI, SIGLECL1, SIK1, SIVA1, SIX6, SKA2, SLC10A2, SLC13A1, SLC16A1, SLC16A10, SLC16A2, SLC17A2, SLC17A6, SLC18A3, SLC22A12, SLC22A13, SLC22A25, SLC22A31, SLC22A6, SLC22A8, SLC22A9, SLC24A3, SLC25A1, SLC25A2, SLC25A22, SLC25A31, SLC25A37, SLC2A1, SLC2A10, SLC2A2, SLC2A7, SLC30A8, SLC30A9, SLC34A1, SLC35A1, SLC36A3, SLC38A1, SLC38A10, SLC38A2, SLC38A6, SLC38A9, SLC39A12, SLC46A3, SLC4A7, SLC6A18, SLC6A5, SLC6A7, SLC7A1, SLC7A11, SLC7A13, SLCO6A1, SLIRP, SLITRK1, SLX4, SMARCA2, SMARCA4, SMARCA5, SMARCAL1, SMARCC1, SMG7, SMPDL3A, SMS, SNAP23, SNN, SNTB1, SNUPN, SNX19, SNX29, SNX9, SOCS3, SOHLH1, SORCS1, SOX1, SOX14, SOX4, SOX6, SOX8, SP3, SP9, SPACA1, SPACA7, SPATA13, SPATA16, SPATA21, SPATS2L, SPEM1, SPICE1, SPIN2B, SPINK14, SPO11, SPRR4, SPRY1, SPRY4, SPSB4, SRD5A3, SREK1, SREK1IP1, SRGAP2C, SRRD, SRSF4, SRSF5, SSB, SSH2, SSR2, SSTR4, SSU72, ST3GAL4, ST6GAL2, ST6GALNAC3, STAG1, STAG2, STAMBP, STARD13, STAT3, STATH, STC1, STC2, STIM2, STK24, STK40, STMP1, STOML1, STX11, STX4, STX8, STXBP3, STXBP5, SUCLG2, SUDS3, SULF2, SUN5, SUPT7L, SV2A, SYNCRIP, TAAR1, TAAR2, TAAR5, TAAR6, TAAR8, TADA1, TAF5L, TAGLN3, TANK, TAS1R2, TAS2R1, TAS2R13, TAS2R16, TAS2R30, TAS2R40, TAS2R41, TAS2R42, TAS2R46, TAS2R50, TAS2R60, TAS2R7, TAS2R8, TAS2R9, TBC1D1, TBC1D21, TBC1D2B, TBL1XR1, TBPL2, TBR1, TBX10, TBX15, TCF12, TCF20, TCF3, TCF7L1, TCF7L2, TCHHL1, TEDDM1, TEKT4, TENM3, TENT5A, TEX101, TEX261, TEX55, TFAP2B, TFPI, TGFBRAP1, TGM6, TGOLN2, THAP12, THEMIS2, THOC3, THRAP3, THSD4, THUMPD1, TIMM17A, TIMM50, TIPRL, TKT, TKTL2, TLE1, TLE3, TLE5, TLK2, TLX1, TM2D1, TM2D2, TM2D3, TM9SF4, TMBIM4, TMCC3, TMED10, TMEM123, TMEM131L, TMEM132D, TMEM165, TMEM174, TMEM177, TMEM183A, TMEM207, TMEM225, TMEM44, TMPRSS11A, TMPRSS11B, TMPRSS11F, TMPRSS12, TMPRSS15, TNFRSF21, TNKS, TNNI3K, TNPO1, TNR, TNS3, TOM1, TOR1AIP2, TOX3, TP53, TP53I3, TP63, TPD52L3, TPH2, TPP2, TPRX1, TPST1, TPT1, TPTE, TRABD2B, TRAM2, TRAP1, TREML4, TRHR, TRIM32, TRIM42, TRIM44, TRIM45, TRIM48, TRIM60, TRIM67, TRIML1, TRIO, TRIT1, TRMT61A, TRPC7, TRPM1, TRPM5, TRPV5, TRUB2, TSC1, TSC2, TSC22D2, TSGA13, TSHB, TSHZ3, TSLIG3B, TSPAN9, TSPO2, TSPYL6, TSR1, TSSK1B, TTC12, TTC28, TTLL7, TUBA4A, TUT7, TVP23C, TXN2, TXNDC8, TXNRD1, TXNRD3, TYMS, TYR, UBAP2L, UBE2C, UBE2E2, UBE2G1, UBE2G2, UBE2J1, UBE2Q1, UBE2T, UBE3D, UBFD1, UBL7, UBQLN3, UBR3, UCHL1, UCHL5, UGCG, UGP2, UMOD, UMPS, UQCC4, UQCR10, UROC1, USE1, USP1, USP15, UTS2R, VAMP8, VANGL2, VAPA, VARS2, VAX1, VAX2, VDAC3, VGLL3, VIM, VIPR2, VLDLR, VMA21, VN1R2, VN1R4, VPREB1, VPS13B, VPS36, VPS45, VPS4A, VPS4B, VPS52, VPS54, VPS8, VRK1, VSTM4, VSX2, VTI1A, WAPL, WARS1, WARS2, WASHC2A, WDFY3, WDR11, WDR25, WDR27, WDR36, WDR45B, WDR73, WDR82, WFDC11, WFDC9, WIPI2, WNT5B, WRAP53, WSB2, WWOX, XPO1, XPO4, XPO6, XPO7, XRN1, XRN2, YAE1, YARS1, YIPF5, YWHAZ, ZBTB18, ZBTB2, ZBTB7A, ZC3H11A, ZC3H13, ZC3H4, ZDHHC11B, ZDHHC21, ZEB2, ZFAND3, ZFAT, ZFP36L1, ZFYVE16, ZG16, ZIM2, ZMIZ1, ZMYND10, ZNF143, ZNF18, ZNF217, ZNF264, ZNF273, ZNF488, ZNF511, ZNF568, ZNF57, ZNF622, ZNF625, ZNF644, ZNF648, ZNF664, ZNF69, ZNF695, ZNF701, ZNF71, ZNF75D, ZNF77, ZNF804A, ZNF804B, ZNF91, ZNG1A, ZNRF4, ZP4, ZSWIM2, ZZEF1, ZZZ3

Column: NIHMS2212244-supplement-7.xlsx-Supplemental_Table_3-Table_S3_The_top_100_genes_more_essential_in_FP_vs_FN_cell_lines
Genes (99): ACTR3C, ACVR2A, ANTXR2, AOAH, ARID4B, ATF3, BAG1, BCL2, BRD1, CAAP1, CASQ2, CDK14, CDKN2A, CEP128, CHD7, CITED2, CREBBP, CYRIA, DBT, DLG5, EIF2AK4, ELAVL2, EMC2, ENC1, EXT2, FAAP24, FAF1, FAM174A, FANCF, FANCI, FANCM, FGF7, FOXF1, FOXO1, FRG1, GXYLT2, HDGFL2, HELB, HNRNPA1, HNRNPA3, IGFBPL1, INTS12, JAKMIP2, KATNBL1, KIAA1217, KIF5B, KLF5, KLF9, KMT2B, LNPK, LRIG3, LRRC10B, MAP4K4, MAPK14, MED13L, MEGF10, MYOG, NCOA1, NGRN, NLGN1, NR3C1, PARK7, PCCB, PEG3, PHF6, PPM1D, PPP1R3B, PRUNE2, RBMS1, RPL12, RRM2B, SAFB, SDC3, SEL1L3, SEMA6A, SERTAD2, SFXN1, SLC35A1, SLC7A1, SNAP23, SNX19, STK40, TBC1D1, TBX15, TENT5A, TEX261, THUMPD1, TNKS, TRIO, TXNRD3, USP1, VARS2, ZBTB18, ZBTB7A, ZMIZ1, ZNF568, ZNF664, ZNF695, ZNF804A

Column: NIHMS2212244-supplement-8.xlsx-Supplemental_Table_4-Table_S4_The_PAX3_FOXO1-FLAG_flow_screen_results
Genes (1234): AARSD1, ABCC6, ABCD3, ABL1, ACAD8, ACLY, ACSL3, ACTC1, ACTG1, ACTR3C, ACTR5, ACVR2A, ACYP1, ADAM19, ADAMTS1, ADAMTS14, ADAMTS15, ADCY9, ADO, AEBP2, AFAP1, AFAP1L2, AGAP1, AGPAT5, AKIRIN1, AKT1, ALG1, ALK, AMBRA1, AMD1, ANK2, ANKH, ANKRD13A, ANKRD17, ANKRD18A, ANKRD52, ANKS1A, ANTXR2, AOAH, AOPEP, AP1B1, AP5M1, APEX1, APLF, APMAP, APPL1, ARF1, ARHGAP12, ARHGAP15, ARHGAP26, ARHGAP29, ARHGEF10, ARHGEF3, ARHGEF33, ARID1A, ARID4B, ARK2N, ARL14EP, ARL4C, ARL8B, ARMC1, ARRDC5, ASB7, ASCC3, ASNS, ASS1, ASTN2, ATAD2B, ATE1, ATF3, ATF6, ATF7IP, ATIC, ATOH8, ATOSB, ATP1A3, ATP1B1, ATP1B3, ATP5IF1, ATP5MC2, ATP5MJ, ATP5PB, ATP5PD, ATP6V0A1, ATP6V0C, ATP6V0E1, ATP9B, ATPSCKMT, ATRN, ATXN1, ATXN10, ATXN2L, ATXN7L3, AUTS2, B4GALNT3, B4GALT1, BABAM1, BAG1, BAIAP2, BARHL2, BAZ1B, BCAR3, BCAT1, BCCIP, BCHE, BCL11A, BCL2, BCOR, BFAR, BLM, BMERB1, BMP5, BNIP2, BRAF, BRD1, BTAF1, BTD, C11orf58, C1GALT1, C1QL3, C1orf52, C2orf69, C3orf38, C3orf70, C5orf15, CA11, CAAP1, CAB39, CABIN1, CABLES1, CAD, CADM2, CALCRL, CAND1, CAND2, CAPRIN1, CARM1, CARS2, CASP9, CASQ2, CAV2, CBR1, CCDC6, CCL27, CCNB2, CCNC, CCND2, CCNT1, CCZ1B, CD300LF, CD81, CD82, CD9, CDC42EP3, CDCA2, CDCA3, CDCA7, CDH4, CDIPT, CDK10, CDK14, CDK2AP1, CDK6, CDK8, CDKN2A, CDKN2B, CDON, CDS2, CDYL, CEBPG, CELF2, CENPM, CENPO, CENPQ, CENPS, CEP112, CEP128, CEP55, CEP85L, CFAP410, CFAP57, CGNL1, CGRRF1, CHAF1B, CHCHD3, CHD2, CHD6, CHD7, CHD8, CHORDC1, CHP1, CHST11, CHST14, CHST8, CIT, CITED2, CLASP1, CLCN5, CLDN11, CLEC4C, CLHC1, CLINT1, CLPB, CLPX, CLTCL1, CNPY3, CNTLN, COA6, COIL, COL18A1, COL4A1, COL4A2, COMMD10, COQ6, COX16, COX19, COX7A2L, CPA5, CPLX1, CR1L, CREBBP, CRPPA, CSRNP2, CSRP1, CSTF2T, CTC1, CTDSP2, CTU1, CTXN1, CUTA, CUX1, CWF19L1, CXCL3, CYRIA, DAAM1, DAPK1, DARS1, DARS2, DAZAP1, DAZAP2, DBR1, DBT, DCAF12, DCAF13, DCAF15, DCAF5, DCLK1, DCP2, DCPS, DCTD, DDI2, DDX28, DDX39B, DDX59, DEAF1, DEK, DEXI, DHFR2, DHPS, DHRSX, DHX32, DHX35, DIP2B, DIS3L, DKC1, DLG5, DLL1, DNA2, DNAAF5, DNAJB1, DNAJB6, DNAJC10, DND1, DNM3, DOCK1, DPAGT1, DPF1, DPH5, DPY19L3, DRD5, DROSHA, DSCC1, DTD1, DUSP1, DUSP12, DUSP6, DUSP8, DUT, DYNLT1, DYRK2, EAF1, ECHS1, ECI2, ECSIT, EED, EEF2K, EFHD2, EFNA5, EGFR, EID1, EIF2AK4, EIF4E2, EIF4H, ELAPOR2, ELAVL2, ELMO1, ELOF1, ELP3, ELP4, ELP5, EMC2, EML2, ENAH, ENC1, EPHB2, ERBB2, ERCC4, ERGIC1, ERI1, ERRFI1, ESYT2, ETAA1, ETNK1, ETV5, EXOSC4, EXOSC7, EXT2, EXTL3, EYA1, EYA2, EZH2, EZR, F11R, FAAP100, FAAP24, FAF1, FAM110B, FAM151B, FAM174A, FAM199X, FAM217B, FAM229B, FAM81A, FAM89A, FANCA, FANCD2, FANCE, FANCF, FANCG, FANCI, FANCL, FANCM, FANK1, FAR2, FASN, FASTKD2, FBXL4, FBXO21, FBXO44, FBXO7, FBXW11, FBXW7, FCGR2A, FCHO2, FDFT1, FDX2, FDXR, FGF7, FGF8, FGFR2, FGFR4, FH, FHIP2A, FLII, FMR1NB, FOXF1, FOXK1, FOXN2, FOXO1, FOXP1, FPGS, FRG1, FSAF1, FSCN1, FSD1, FTO, FUBP1, FURIN, FXYD6, FYN, FYTTD1, FZD8, FZR1, G6PD, GABPB1, GADD45A, GALE, GALNT17, GALNT2, GAS1, GATAD2A, GATB, GATC, GDAP1, GDI2, GFPT1, GGA2, GIGYF2, GIT2, GLCE, GLI1, GLIPR1, GLO1, GLRX3, GLUL, GMPR, GNA13, GNAS, GNAZ, GNB5, GNG11, GNG12, GNPAT, GNPDA1, GOLGA7, GOPC, GPC3, GPHN, GPHRB, GPI, GPN3, GPR107, GPR146, GPX4, GRB10, GRN, GSE1, GSTA3, GTF2I, GTPBP10, GTPBP8, GXYLT2, H2BW1, HACL1, HAPSTR1, HDAC2, HDAC3, HDAC5, HDGFL2, HDHD5, HECTD2, HELB, HELLS, HERC2, HEXIM1, HIF1A, HIKESHI, HMGN1, HMGXB4, HMOX2, HNRNPA0, HNRNPA1, HNRNPA3, HNRNPAB, HNRNPL, HP1BP3, HPCA, HPCAL1, HS1BP3, HS6ST2, HSBP1, HSCB, HSPA4, HSPA8, HSPG2, HSPH1, HTRA2, HTT, HUNK, IBA57, IDH3A, IDI1, IER5, IFNL2, IFT81, IGF1R, IGF2, IGF2BP2, IGFBPL1, IL17RD, IL1RAP, IL4R, ILK, IMMT, INHBE, INKA2, INPP4B, INPP5A, INPP5J, INTS10, INTS12, INVS, IPO13, IRS1, IRX1, ISCA1, ITGA1, ITGAE, ITGB1, ITGB8, ITPK1, ITPKB, ITPR1, ITSN2, JAKMIP2, JARID2, JPH4, JPT2, KANK2, KANK4, KAT7, KATNBL1, KBTBD8, KCNE2, KCNMB4, KCNN3, KCNS3, KCTD2, KCTD5, KDM1A, KHDRBS3, KIAA1217, KIAA1614, KIAA2013, KIF22, KIF5B, KLF16, KLF5, KLF9, KLHL29, KMT2A, KMT2B, KNTC1, KRAS, KRCC1, KREMEN1, KRT27, KRTAP5-11, KRTAP5-5, LAGE3, LAMB3, LARP1B, LARP4, LDLR, LDLRAD3, LEO1, LIAS, LIG1, LIMCH1, LIMD1, LMNB1, LMO4, LNPK, LOXL2, LRIG1, LRIG3, LRPAP1, LRRC10B, LRRFIP1, LTAP1, LYPLAL1, M6PR, MACROH2A1, MAD1L1, MAF, MAGI1, MAN1A2, MAN1C1, MAN2A1, MAP1LC3B, MAP2K5, MAP3K2, MAP4K4, MAPK14, MAPK6, MAPK8, MAPKAP1, MARCKS, MATR3, MBD3, MBD6, MCAT, MCFD2, MCM10, MCTP1, MCTS1, MDH2, MEAF6, MECR, MED13L, MEDAG, MEGF10, MEIS1, MEIS2, MEST, MET, METTL13, MEX3B, MFSD2A, MIF, MLH1, MN1, MOCS2, MON2, MPHOSPH9, MRM2, MRPL11, MRPL22, MRPL23, MRPL37, MRPL47, MRPS18C, MRPS30, MRPS33, MRRF, MRS2, MSH3, MSI2, MSL2, MSLN, MSRB2, MSX2, MTA3, MTF1, MTFMT, MTHFD1, MTREX, MTRF1L, MTX1, MUS81, MYCN, MYH14, MYH9, MYL12A, MYL12B, MYLIP, MYO18A, MYO18B, MYO9A, MYO9B, MYOD1, MYOG, MZT2B, N4BP2L2, NAA10, NAA20, NAA30, NAIP, NANS, NARS2, NAV1, NAV2, NCAM1, NCDN, NCOA1, NCOR2, NCR3, NCS1, NDE1, NDUFA12, NDUFA9, NDUFB1, NDUFB9, NDUFS1, NDUFS4, NEK2, NF2, NFE2L2, NFIA, NFIB, NFYA, NGDN, NGRN, NHEJ1, NIPBL, NISCH, NKAIN1, NLE1, NLGN1, NOAZFP, NOB1, NOG, NONO, NOS1, NOSIP, NR2F2, NR3C1, NRN1, NRP2, NSDHL, NSMCE4A, NUFIP2, NUP188, NUP50, NUSAP1, NXT1, OAT, OAZ1, OBSL1, ODC1, OGA, OLFML2B, OLIG2, OR2M2, ORC2, OS9, OSBPL2, OXSM, P2RY11, PABIR2, PACS1, PAFAH1B3, PAGR1, PALD1, PAPOLA, PARD3, PARK7, PARM1, PARP1, PARS2, PAX3, PAXIP1, PBX1, PCBD1, PCCB, PCM1, PCSK6, PDCD10, PDE4DIP, PDGFC, PDHA1, PDHB, PDZRN3, PEBP1, PEG3, PEMT, PFAS, PFN2, PGBD5, PGD, PGF, PGM1, PGM3, PGP, PGRMC2, PHB2, PHF23, PHF6, PHLDB2, PID1, PIGC, PIGM, PINX1, PIPOX, PISD, PITPNB, PITRM1, PITX2, PKN2, PKP1, PLAAT1, PLAC1, PLCE1, PLCG1, PLEKHJ1, PLPPR3, PLXNA1, PLXNA2, PML, PMP22, PMVK, PNRC2, PODXL, PODXL2, POFUT2, POLE3, POLG, POLR1B, POLR1D, POLR1F, POLR2J, POLR3H, POMP, PON2, POR, PPCDC, PPCS, PPIB, PPIF, PPM1D, PPM1H, PPP1R14B, PPP1R35, PPP1R3B, PPP4C, PRCP, PRDM12, PREX1, PRKAR1A, PRKAR2B, PRKG1, PRKX, PRLH, PRMT3, PROCA1, PROX1, PRPF39, PRPS1, PRR12, PRUNE2, PSD3, PSIP1, PTAR1, PTCD2, PTDSS1, PTEN, PTGFRN, PTH2, PTOV1, PTP4A1, PTP4A2, PTPMT1, PTPN12, PTPRD, PTTG1IP, QKI, QRICH1, R3HDM2, RAB1B, RAB42, RAB5C, RABGGTB, RAD1, RAD23B, RAD51B, RALA, RAP1B, RAP2C, RAPGEF1, RAPH1, RASSF4, RB1, RBFOX1, RBM20, RBM33, RBM38, RBMS1, RBPJ, RBSN, RCAN3, RCHY1, RCN1, REN, RERE, RGMA, RGMB, RGPD4, RGS17, RGS3, RHOT2, RICTOR, RIMKLB, RIN2, RMI2, RMP24, RNASEH1, RNASEH2A, RNASEH2B, RNASEH2C, RNASEK, RNF11, RNF114, RNF145, RNF149, RNF181, RNF216, RNF25, RPIA, RPL12, RPP25L, RPRD1B, RPS6KC1, RRAGA, RRAGC, RRM2B, RRP1B, RRP36, RUNX1, RXRG, SACK1D, SACS, SAFB, SAMD4A, SAR1A, SARS1, SATB2, SBF2, SCAF1, SCAF4, SCARB1, SCD, SCFD2, SCO1, SCO2, SDC2, SDC3, SDHB, SDK2, SEL1L3, SELENON, SELENOW, SEMA6A, SENP2, SERP1, SERTAD2, SETBP1, SETD3, SETD7, SETMAR, SETX, SFT2D2, SFXN1, SGF29, SH3BGR, SH3BP5L, SHB, SHC1, SHISA2, SIK1, SIVA1, SKA2, SLC16A1, SLC16A10, SLC16A2, SLC22A31, SLC24A3, SLC25A1, SLC25A22, SLC25A37, SLC2A1, SLC2A10, SLC30A8, SLC30A9, SLC35A1, SLC38A1, SLC38A10, SLC38A2, SLC38A6, SLC38A9, SLC46A3, SLC4A7, SLC7A1, SLC7A11, SLIRP, SLX4, SMARCA2, SMARCA4, SMARCA5, SMARCAL1, SMARCC1, SMG7, SMPDL3A, SMS, SNAP23, SNN, SNTB1, SNUPN, SNX19, SNX29, SNX9, SOCS3, SORCS1, SOX4, SOX6, SOX8, SP3, SP9, SPATA13, SPATS2L, SPICE1, SPIN2B, SPRY1, SPRY4, SPSB4, SRD5A3, SREK1, SREK1IP1, SRGAP2C, SRRD, SRSF4, SRSF5, SSB, SSH2, SSR2, SSU72, ST3GAL4, ST6GAL2, ST6GALNAC3, STAG1, STAG2, STAMBP, STARD13, STAT3, STC1, STC2, STIM2, STK24, STK40, STMP1, STOML1, STX11, STX4, STX8, STXBP3, STXBP5, SUCLG2, SUDS3, SULF2, SUPT7L, SV2A, SYNCRIP, TADA1, TAF5L, TAGLN3, TANK, TAS2R30, TBC1D1, TBC1D2B, TBL1XR1, TBX15, TCF12, TCF20, TCF3, TCF7L1, TCF7L2, TEKT4, TENM3, TENT5A, TEX261, TFAP2B, TFPI, TGFBRAP1, TGOLN2, THAP12, THEMIS2, THOC3, THRAP3, THSD4, THUMPD1, TIMM17A, TIMM50, TIPRL, TKT, TLE1, TLE3, TLE5, TLK2, TM2D1, TM2D2, TM2D3, TM9SF4, TMBIM4, TMCC3, TMED10, TMEM123, TMEM131L, TMEM165, TMEM177, TMEM183A, TMEM44, TNFRSF21, TNKS, TNNI3K, TNPO1, TNS3, TOM1, TOR1AIP2, TOX3, TP53, TP53I3, TP63, TPP2, TPST1, TPT1, TRABD2B, TRAM2, TRAP1, TRIM32, TRIM44, TRIM45, TRIM48, TRIO, TRIT1, TRMT61A, TRPM5, TRUB2, TSC1, TSC2, TSC22D2, TSHZ3, TSLIG3B, TSPAN9, TSR1, TTC12, TTC28, TTLL7, TUBA4A, TUT7, TVP23C, TXN2, TXNRD1, TXNRD3, TYMS, UBAP2L, UBE2C, UBE2E2, UBE2G1, UBE2G2, UBE2J1, UBE2Q1, UBE2T, UBE3D, UBFD1, UBL7, UBR3, UCHL1, UCHL5, UGCG, UGP2, UMPS, UQCC4, UQCR10, USE1, USP1, USP15, VAMP8, VANGL2, VAPA, VARS2, VAX2, VDAC3, VGLL3, VIM, VIPR2, VLDLR, VMA21, VPS13B, VPS36, VPS45, VPS4A, VPS4B, VPS52, VPS54, VPS8, VRK1, VSTM4, VTI1A, WAPL, WARS1, WARS2, WASHC2A, WDFY3, WDR11, WDR25, WDR27, WDR36, WDR45B, WDR73, WDR82, WIPI2, WNT5B, WRAP53, WSB2, WWOX, XPO1, XPO4, XPO6, XPO7, XRN1, XRN2, YAE1, YARS1, YIPF5, YWHAZ, ZBTB18, ZBTB2, ZBTB7A, ZC3H11A, ZC3H13, ZC3H4, ZDHHC11B, ZDHHC21, ZEB2, ZFAND3, ZFAT, ZFP36L1, ZFYVE16, ZIM2, ZMIZ1, ZMYND10, ZNF143, ZNF18, ZNF217, ZNF264, ZNF273, ZNF488, ZNF511, ZNF568, ZNF57, ZNF622, ZNF625, ZNF644, ZNF664, ZNF69, ZNF695, ZNF701, ZNF71, ZNF75D, ZNF77, ZNF804A, ZNF91, ZNG1A, ZZEF1, ZZZ3
